Paper: PMC10861777
Gene lists read by software from the paper's tables and supplementary files (Rummagene). Names were converted to human gene symbols, whatever the organism studied; row order is not kept.

Column: fimmu-15-1341209.nxml-Table_3-Name
Genes (19): CCL7 CCR3 CD70 CSF2 IFI27 IFNA1 IFNL1 IFNL3 IL1A IL1R2 IL1RAP IL1RN IL20RB IL31RA IL36B IL36RN INHBA MMP1 TGFB2
